Paper: PMC5693578
Source: Rummagene, which extracts columns of genes from supplementary tables. Genes are given as human symbols even where the study used another organism, and not in the table's order.

Column: 12864_2017_4264_MOESM1_ESM.xlsx-Sheet1-Gene_abbreviation
Caption: The Diet V**1**  List of genes differentially expressed according to two-way ANOVA (p < 0.05) and affected by nutritional history. FC: Fold Change; KO: KEGG Orthology; M: marine V: vegetable. (XLSX 68 kb)
Genes (488): CLNS1A, BMP5, GM2A, ECHS1, THOP1, VDAC1, AGK, CTSL, ARPC5, FNTA, IL13RA2, ANXA2, COX6B1, UBE4A, MYLK, PBX1, SDR16C5, PTGES2, DNMBP, RDH12, ACP1, POP5, SQSTM1, PPP1R3A, EEF1A1, SEC62, EIF2B4, PSMB2, CCNE1, AVP, LSM8, ATRIP, MSH6, NDUFS5, MT-ND3, TSR1, ALDH7A1, EEF1D, CYCS, GZMB, CIRBP, PEX14, NOB1, RIPK3, ELOVL6, TAF8, RAP1B, PCNA, ABCC3, IL10RB, NLRX1, CANT1, RRP12, PAIP1, RPP38, DPM3, NDUFA2, GOT2, TMLHE, AGL, TIMM8A, DNAJC3, NDUFS7, CUL3, CWC15, MGAT2, SIKE1, NUP88, PEX3, PTEN, CPE, PRDX1, DHRS13, HNRNPC, DGAT1, RNMT, SNX4, RPP40, ELOVL5, SOD1, ABCA12, EIF3B, ITGAX, MATR3, COX7A1, CCL13, NDUFB3, CCNT1, CDC42, SYF2, FRA10AC1, MINPP1, PSMA7, EEF1G, ANAPC5, EIF3C, DPM1, ALG9, UBC, PSMB4, COX6A1, LRPPRC, ENDOG, PRDX5, AP2B1, PLA1A, MYL6, H2BC21, NDUFB5, HSD17B3, ALG11, CBR1, GGH, HPN, BLNK, CASP3, ACY1, CTSD, CAV3, ARF1, PSMA4, TGS1, BAX, NNT, GOT1, TTF1, UTP20, SRSF3, SEC13, DNAJB11, CYP2F1, PHPT1, EIF4E, STIP1, UPB1, CTSH, HADHB, IMP3, PPME1, HNRNPK, TSPO, LSM7, AP2M1, ABCG1, FADS2, COX15, DNAJB6, FN1, HHEX, RDX, CHTF8, CD209, ORC2, SRP72, HIF1A, PIGB, COX5A, ABCA1, RNF5, GDPGP1, APP, EHD3, B4GALT4, NDUFB8, SORT1, PIGK, GHR, NOP56, GSN, NECTIN1, VPS35, ECI2, AP1S3, THOC7, MCM6, STS, RHOA, HYOU1, IDUA, CD200, CPT1A, NPC1, MCL1, PHKG1, ELOC, HERC4, RENBP, SLC35A2, FABP7, CDO1, TFDP1, AQP8, DCP2, CDC45, APC2, EIF5, GTPBP4, EIF2S2, NANP, PDE6H, RACK1, DECR2, SRP9, RNASEH2A, CFD, OGG1, IDO1, CLTC, LIG1, POLE3, ARPC2, GALC, XPA, PM20D1, PSMA3, VPS28, GALNS, VDAC2, GAS1, CSAD, DNAJA2, TAF10, FCSK, HSD17B8, HNRNPM, SRP68, CCNG2, ERN1, PSME1, AAAS, FLAD1, DHDH, FRAT2, ACLY, ITGA2, TXNDC12, F9, NUP43, UMPS, NAGA, PSMB5, MAX, NFYC, EIF3D, ACE, PSMB3, SMC4, SRP14, PECR, SNRNP70, ORC1, STAT1, HNMT, ELOB, PSME2, MAP9, BET1, ATF1, HMGB1, PTGES3, OXCT1, ELOVL4, HADHA, DAB2, DDX21, TPM1, CFL1, GIT2, GUCA1A, DES, RDH16, DNM1L, POLE4, ACACA, CASP7, ABCA2, IQGAP1, CCT5, NDUFA5, CYP7A1, EIF3A, MX1, NUDT5, GNG5, PDXP, JUP, THOC5, KCNG1, AGXT2, STMN1, ABCA3, NOP58, STX5, RRP36, PSMB6, GRHPR, CTSO, ALDH9A1, ZMPSTE24, NDUFB10, MUTYH, POLA2, WASF3, ABCB6, CASP1, SRSF7, PFDN1, SV2A, NDUFA11, CHMP7, HIP1, COX5B, COX10, AP2S1, UTP6, NFYB, CD59, TUBB, CHEK2, ACMSD, XDH, PSENEN, DNAJA3, MRPL43, HSPBP1, TTN, HSPA4, CLEC4E, RPF2, CYP8B1, B3GALT2, VKORC1, CRYL1, RECQL4, TOMM22, SSU72, MPV17, FKBP1A, FABP6, PRC1, NDUFAB1, VHL, CCL25, NMD3, TOE1, GYPC, ST3GAL3, NDUFC1, CASP8, ABHD6, FGB, NDUFA1, CYP39A1, DSP, HCK, NDUFS2, STIM1, TFE3, NDUFA9, MMP2, ATF6, DGAT2, ARL4A, POLE, PSMA1, SLC52A3, DCTPP1, PDE6D, MOGS, PDE4A, CNDP2, CKS1B, PIGF, WBP1, ARPC4, PSMB7, APOB, WAS, NDUFS8, SETDB1, PLAAT3, CPT2, DNAJA1, P2RX4, RIOK2, ARHGEF26, UTP15, DPYD, NDUFS4, PUDP, EPS8, PSMA5, CD4, ATP2A1, ALG6, ITGA11, AUH, CASP10, HDAC3, DLG1, SUFU, COQ6, LTA4H, TPM3, SLC16A1, MCM3, POLB, HPGD, NDRG1, KPNA2, EIF3K, SGK3, DNAJB1, RAB11B, NDUFB11, GNB1, VPS4A, ACAA2, GNPAT, KMO, RHEB, CCNA2, ARF6, SLU7, NDUFS6, CAPN2, EIF2B1, MLKL, CNBP, SSR4, ABCC5, PAICS, DIO2, CCND2, TSPAN1, PTTG1, DMD, POFUT3, ACAD9, PMS2, ALG8, SOD2, C4BPA, CCDC12, NCSTN, ATG16L1, PSMA2, CAMK2B, EZR, NDUFB7, ENTPD2, CAD, KCNMB2, LPL, MBL2, STAT5B, PSMA6, MAFB, RCL1, PARK7, PTGES, APOA4, CYP2U1, MCM2, FTH1, CEPT1, PPIF, LSM1, RANBP1, CAPN1, SEC24B, CALR, FBXO4, HNRNPU, TAPBP, AKR1D1, PERP, PSME3, MBD4, NDUFB9, SEC61A1, UBE3C, EIF4G1, CASP9, CTH, PAK2, SMAD4, RAC1

Column: 12864_2017_4264_MOESM8_ESM.xlsx-Sheet1-Gene_abbreviation
Caption: interaction (604) was only 11% of all the probes differentially expressed in our analysis (540**8**)  List of the top 100 most significant differentially expressed genes affected by diet x ploidy (Two-way ANOVA, p < 0.05). FC: Fold Change; KO: KEGG Orthology; M: marine; V: vegetable. (XLSX 17 kb)
Genes (51): CCNB1, PHB2, NUP85, CCDC92, ORAI1, EIF4E, DNAJC17, HECTD2, PHPT1, TSPAN8, NXN, YWHAE, CAPN5, SRPRA, MAGOH, TOMM20, HELQ, PIGR, ITGB1, AQP1, ADRB2, ACTC1, GATA2, JAK1, IL12B, B4GALT7, MAP9, WDR81, TAF1, COX6B1, SSR1, CASP9, CCDC12, ATP2A1, FUBP1, ZCCHC9, POLD2, LSM6, TH, ADCY7, MYD88, GPHN, CCT2, LMNB1, LAMB1, MGAT2, SMARCE1, ID1, MYL3, TSPAN3, M6PR

Column: 12864_2017_4264_MOESM3_ESM.xlsx-Sheet1-Gene_abbreviation
Caption: followed by signalling (15%), immune system, endocrine system and translation processes (each 7%) (Fig. **3**)  List of the top 100 most significant differentially expressed genes affected by diet (Two-way ANOVA, p < 0.05). FC: Fold Change; KO: KEGG Orthology; M: marine; V: vegetable. (XLSX 16 kb)
Genes (52): CAPN1, SRP72, DNAJC3, ELOC, SLC35A2, ABCA1, NOP56, THOP1, ATP2A1, UMPS, PRDX1, STS, PSMA2, CASP7, ABCA3, TTF1, HNRNPC, RDX, CASP3, EIF3B, PCNA, MCM3, EEF1D, SLU7, POP5, GTPBP4, NDUFB5, FGB, PSME2, CALR, GIT2, COX15, NDUFB11, DNAJB11, STIP1, HMGB1, RHEB, IMP3, XPA, PSMB6, CANT1, UTP6, NMD3, NDUFS4, PSMA6, PSMA3, MAX, SRP68, ACP1, EIF3A, MGAT2, ALG11
